Paper: PMC9640600 (part 3 of 6)
Source: Rummagene, which extracts columns of genes from supplementary tables. Genes are given as human symbols even where the study used another organism, and not in the table's order.

Column: 42003_2022_4169_MOESM4_ESM.xlsx-ECFC_EC_DS-gene; 42003_2022_4169_MOESM13_ESM.xlsx-ECFC_EC_DS-gene
Caption: The combination of BMPR2 knockdown with hypoxia-induced differential expression of **1**  Supplementary Data 1
Genes (2287): NUCB2 NANS NUP37 CSE1L NAPRT SPOP UQCRC1 SFRP1 AVEN ME3 RPL37 BOLA2B SWAP70 DIAPH3 ANKRD46 FIRRM IFI6 NDUFAF8 MPP1 F2RL3 ARF6 SERF2 ZCRB1 POLR2L NOP53 PPP4R3B HP1BP3 LUC7L3 ZFYVE19 DXO NDUFA11 GSTM3 SLC16A1 HGH1 DDB1 ZXDB DOP1A TPM2 IDE GALNT7 GFER MRPL41 POLR1H DDX27 SERINC5 LSM12 NQO1 BORCS8-MEF2B NUCLEOLIN RXRA CERT1 MGLL EIF3K CISD1 MVK PTRH1 SRSF5 CDC42EP2 MMP17 ALDH6A1 QTRT1 ABCF1 ARID2 RARS1 TPI1 ARHGAP10 RPL37A ZNF420 CDV3 PAFAH2 ARSJ PDE4DIP COPS5 NFIB KLF9 TLE2 INPP5D PAFAH1B2 ADAM15 AHSA1 CDCA5 RFT1 H2AC19 CCDC88A FANCG LDHA MYBL2 NAE1 GRB10 ZSWIM6 CEBPZ SOCS5 DYM PPP1R37 ZP3 NBEAL1 MT1X HOXB3 MFNG RBM25 TBC1D7 SBDS PMF1-BGLAP FAH DPYSL2 SUMF2 TRAPPC8 FBXO22 PDXK RTL5 RPS10-NUDT3 GDAP1 STOML2 THADA ZC3H11D EPN1 SIGIRR NOB1 AIP RPL41 GSDMD IMPDH2 GPRC5A MAZ SLC25A37 FDX2 SPOCK1 PDLIM1 GABARAPL1 CDK11B NAT10 CARD16 GOLGA8A TBC1D2 SYTL4 ZNF398 NES TCP1 RAC3 FKBPL CWC27 MN1 ATP1A1 GGT5 RHPN1 MAP7D3 WDR24 TPCN2 RAPGEF4 PRPF38A ALDH1A2 WDR25 FIS1 ADORA2A CYLD LRP11 ASF1A EXOC4 PDCL SLC20A1 WDR54 SGMS1 CYBA SQLE PRCC TAF13 PKM ERCC2 CREB3 GPBP1 RPL4 TSPYL4 CCNF SEC22B ANKRD55 NUBPL TMEM237 FKBP2 NLRC3 IFITM3 CNTRL PSME4 ANKRD27 GAPDH UFC1 SEPTIN11 EBP BCL3 MT1F PTPRB CWF19L2 ILRUN SESN2 SRP68 DMAP1 METTL18 AK2 MRPS30 TRIM59 MAMLD1 REXO4 FSBP FZD4 ALDH1B1 ZFR MRPS6 MZT2B RBMX2 RUVBL2 THOP1 POLR2M MRPS2 TALDO1 EZR RNF144B SLC18B1 TRAF1 DGKZ POLR1E SEPTIN5 NSDHL ENAH CUL4B DOK1 TKT CNPY3 MCRIP2 NOP9 CEP131 POU2F2 PLEKHA2 NUDC GNB1L ZDHHC17 SIPA1 TSC22D1 CDKN2C TSPYL1 NFATC3 SUPT16H FBXL5 ZNF771 CC2D2A PPID GOLGA4 PDCD2 FBXW5 CARS2 ENTREP3 TBC1D24 FLNA RERE A1BG OGFR CDC20 RPLP2 SEMA3F SLC40A1 RPL24 ZMAT2 KTN1 RPL10A TMSB15B SPATS2 EIF4A2 EEF1A1 ARSL FST GCDH ME1 WDR77 PRELID1 FHL1 EPG5 DRAP1 DGCR6L PLOD2 ZBTB8A ARMC5 RPL34 CA13 PCSK1 PFDN5 CCDC25 XBP1 KDM1A LUC7L DYNC2I2 IGF2BP2 RPS16 TSPAN13 SRPK2 SSBP2 COPS4 CEP104 H2BC21 NPIPA1 PRDX6 DNAJC16 WDR4 RFXAP SERGEF OSGIN2 ASB8 MIB2 UGP2 ZPR1 MOV10L1 HYI ESF1 PELP1 MORC4 STT3A TIGD1 PABPC4 UBE2L6 PDLIM3 OPTN ZNHIT1 XRN1 COMMD9 MAPK11 PARD3 IFT27 ZNF691 C1R BCOR CEP55 HIF1AN HSDL2 CCAR1 WARS1 RNF20 MAGED1 PLEKHO2 TP53INP1 STMP1 RSBN1L GPI LAMTOR4 ARC FAM241A GTF3C1 SLC25A1 GAB1 NCOR1 PNPLA6 CCDC107 TIMM9 TTLL4 PUS3 SMC4 PNMA1 ESM1 MANBA KRT19 DNAJB1 ADAM19 ZNF512 NUP88 NUDT21 TGFBR3 ACO1 PLD6 C12orf57 MYL9 MRPL48 SKIL CRIP1 PQBP1 THTPA RBBP5 TWIST2 DHRS3 CNN2 SSR1 MRPL17 SMARCA4 WDR37 JUNB ATG101 HSP90AB1 APLN ARHGAP45 UQCRH B4GALT2 NFYB EFNB3 KCTD20 AXL EIF4EBP1 CDC42EP4 CCDC69 EDF1 LRRC42 SERP1 SEMA6A GFM1 BOK GPRIN3 CTSO SOX12 SREK1 SNF8 DDX41 MYCBP ARMCX2 STRIP2 MYO1C PLEKHG4 DESI1 AAK1 CLSPN CGNL1 NACC2 HMGN2 BCAM CHAMP1 LAMTOR2 CXCL3 ZNHIT2 DUSP7 FECH FKBP10 KEAP1 MXRA8 PKD1L1 RRM2 EBPL PDGFB TBCA XPO4 USP16 FAM120A PABPC1 RWDD1 PLAC9 MTLN CLTA MLLT11 HNRNPDL PPP1R12C GCKR ITPRIPL2 PARP10 UTP14A TWF2 PCCA GGT7 NHERF2 PRKCH LMNA COX5B THBD TFPT TMC6 ZBTB7A CDK2AP2 NELFE EIF3I STYXL1 PDS5B MOCOS CYFIP1 KIF1C CCN2 KLF2 CTCF ILF2 OMA1 MRPS9 SLC37A3 UNK CRACD PPA1 ASS1 COPG1 C11orf96 GEMIN6 RPL7 DOHH EIF2S2 GTSE1 POR P4HA1 TMEM219 ARHGAP6 ATP5MC2 JPT1 CHFR CLIC1 NPR1 CCT6A ZNF117 ZNF358 RPE ZMYM6 GRB14 SF3B3 COPG2 IFI27L2 SERBP1 SOD1 ATG14 SND1 RNF168 AURKAIP1 MAP2K2 LETM1 NF2 FAM149B1 CLTB C18orf54 FAM220A DHX32 FNTB JKAMP LTBP4 UXT HAUS7 DCPS PASK HSPB6 DCTN1 GJA4 YLPM1 SNCG KITLG ELK4 FBXL20 TAF3 POLR3G LRRC70 SYNGR2 EIF3A GGCX PROB1 NRG1 KBTBD6 TPT1 MTHFS HEXIM1 COX7A2L MLLT6 HOXB7 RNF40 DDX50 ZNF280C CTU2 RTCA GSS RARG USP54 BLOC1S6 PTTG1 MT1G MYO1D TPX2 ANXA11 STK17B CBX6 DCUN1D4 CDR2L PPP1CC POLRMT NDUFB5 SHMT2 CUL7 AHCY TM4SF18 CMSS1 POLR3D CCT4 MPHOSPH8 SDC4 JTB LAMB3 ATPAF1 POLDIP3 RHOD ZNF185 UBC HNRNPC CAPZB TENT5C KNOP1 EIF4G1 PAQR7 GREM1 DNAJA2 ZFP64 CRACR2B FTH1 TFRC CDT1 C3orf18 CHMP4A TTLL12 KIF20B PNPO UBB PPP1CA UFSP2 UBE3A RPS27A MPST WBP4 TSSC4 CANX KCTD9 EIF4A1 PES1 RPS5 PFN2 EIF3J BCCIP TP53I11 ANAPC7 UQCC3 NUP214 RNF213 YIF1A RPS9 RLF EPRS1 PLA2G4A SRRM1 RPS7 HEMK1 EXOSC4 KLHDC2 CHCHD3 BLTP2 MTHFD1 CD82 SS18 TLE3 GPR37 ALYREF EPB41 AGPAT1 IL33 USP18 SLC25A39 ZNF787 CAVIN2 PRDX5 PDK1 PHF14 RABL6 TCIRG1 PITPNM1 TMEM117 NXPE3 DTL SLIT2 GPC1 NMNAT1 MLXIP SUDS3 YWHAE ANKRD36C TMC7 ARID4B DYSF RAPGEF1 SREK1IP1 TIMP1 SMC5 HSP90AA1 TNFRSF1A UNC45A SART1 IDS POLR3E TCF20 ARPC4 PPIE GEMIN4 MRPL23 WASHC4 CPLANE2 LAMB2 NPDC1 SNRPN ICOSLG MYDGF PDCD7 ESYT1 TXN2 TCF25 HSPA1B ISG15 FSCN1 FARS2 APOL3 MTRF1L ICAM3 WTIP LDLRAP1 SIL1 ZNF415 STK16 IFT46 PPM1G GRK3 PRMT7 GCA RAB8A PRPF6 DBNDD2 SLX4IP ADIRF MICALL1 TLN1 C20orf204 TRIM24 GMPPB MANF METTL16 RPL6 SEC23B TOR1AIP2 IGBP1 TAOK3 MAP2 MUTYH COL6A2 RPS21 MAPK8IP3 NFKBIZ ANO10 TBC1D10B FAF1 BIN1 FBXL15 ZNF561 CCNA2 CTDSP1 PREB NUDCD3 MAP3K20 KDM5A FSTL3 SYT14 IARS1 CHKA VPS18 MYH9 NAAA CHD3 SPR NBAS DKK1 TSPAN4 MLKL PHACTR2 DHFR2 ID1 HSPD1 MRPL1 EGLN2 TOP1 CIT ATOH8 COG8 TMEM165 BEX4 PGM1 EHBP1 TBC1D30 TPRN USP1 SAMD1 RAD50 SNRNP40 TMEM88 NAA38 ALG1 IPO5 PITHD1 UGDH EIF2B4 HLA-E P4HA2 SOX17 EMC9 LRRC59 UBR2 BTN3A2 TIPE1 GAK TOP3A KCNC4 ECH1 NME2 SURF1 RPL32 TRADD HCN2 KCNK6 CALHM2 SUB1 CCDC85B NDUFV1 GDAP2 PIGL CHD2 SLC35E1 HSPA6 NACA ARHGEF11 SP2 ZNF829 NUP155 ZBED8 DIPK1B MSH6 TACC3 LIPG CACHD1 PYROXD1 PPM1L LRRC32 GYG1 TNFAIP2 ZNF606 HSP90B1 SNAP29 ARFRP1 UBTF FAM110A STK38L EIF3B VAMP2 AEN EHMT2 ATP5MK BAMBI FDFT1 SMARCAL1 THEMIS2 PCDHB5 TFE3 PPP6R3 ARL4D ZNF652 SLC75A1 NDUFC1 MRPL53 SKA3 FLII MSL3 NADK THAP4 MIER1 MEX3D MLLT1 CIAO2B TSC2 MBD3 TLR6 NEDD9 SEC61A1 NDUFB11 THOC1 DAGLB ELAPOR2 HEY1 RPS8 SYS1 RNF123 AGBL3 CEMIP2 TSC22D4 SULT1A3 SEC62 TOM1L1 TTC21B ECI2 SYMPK RPS28 AMPD2 PNKP FAU MIF MYL6B USP4 CFAP410 SPATS2L RNPEPL1 ETV6 COPB2 CXCL2 SDSL UBL4A FTL PWWP2B COL1A2 SLC5A3 PCDHGB6 PTPN14 SLC20A2 CCNI PSMB5 CHP1 ADAMTS12 COX15 JPT2 WASF1 NUP43 HDGF POFUT4 KALRN TBCD HSPA5 ZC3HAV1 DPYSL3 MMS19 RRP12 BROX MAST3 TIMM50 HNRNPA1L3 NAIP FKBP8 ZNF121 CALCOCO2 BRAT1 PALM SNX3 RASSF4 MPC2 ZC3H13 TASOR ORAI1 TUBB4B VAMP5 ILK BORCS5 FAAP20 DKC1 PEX12 NFKBIA PHETA2 NUP50 TSC22D2 TNIP1 SSR4 MOAP1 FOXF1 NAA80 TMEM44 PPIG CHORDC1 XPNPEP3 NAV3 MRPL38 TSR3 SCARB1 ETFB CLDN11 CCT2 SARM1 C19orf33 NR2F2 PRKD2 TRIM56 NPM3 CCDC91 ANKRD33B UBFD1 SUGT1 FGD4 PEX6 CDCA8 CEBPD CREBRF CLCN3 GDI2 C9orf40 PIGW TOMM7 NR2F6 ARPC1A ZBTB20 FADS2 SHISA5 MAP4K4 NMT1 SSR3 SEMA3A TRIR CCND3 TXNL4A PLIN3 SLC27A4 TBL3 CTSB ACP5 CEBPB KRT7 SERPINB6 RPAP2 SACK1D UBXN1 ACOT8 NME3 NOL3 FAM50B NAV2 HSPA1A SLC33A2 ADPRH DUSP1 NUP62 ZNF581 EXOC6B FLOT1 REX1BD DNAJA1 RPL36A OPRL1 G6PD SHISA2 SLC35G1 RPS10 PTDSS2 ATR DYNLL1 RCC1L NCAPH2 THOC5 SELENOM PYGL ATP5PB DDIT3 SCO2 ARID5B EEF1D LSM11 SHISA4 RPS3A INSIG1 HHIPL1 APOE ZNF490 NDUFS8 MALL AEBP2 NGRN RAD54L2 HOXD1 SREBF2 FKBP11 AGPAT5 HES1 PHLDA2 TEAD4 ANK1 TIMP3 PSME2 GPX3 FGFR1OP2 POMK PTPRF L2HGDH CXCL8 COTL1 ST6GALNAC4 CFDP1 MFSD12 RPS6 NFE2L3 PFKL CXCR4 NUCKS1 TMEM156 ANKRD37 PDCD11 GSE1 NFATC1 STAT3 SELENOK ARL10 GEMIN8 ARHGDIB CLIP2 RELB ZNF416 CLPTM1L RPL13A ECHDC3 ALDOA EHD1 ANO6 GOLPH3L DEPDC5 RPL18A ADCK2 SERPIND1 GSN SRSF9 EEF2 MT1M SEMA4B ADGRE5 NCOA4 ANXA6 G2E3 WIPF2 PDHA1 CRAT ISOC2 RMND1 PTX3 DDAH2 CXXC5 ENDOG ELMO2 HMBOX1 TBC1D1 ECI1 RPS24 TBL1X KRT8 TOP1MT IER3IP1 CISD3 COMMD6 MKNK1 STARD10 MAP1B RUSF1 ATP5MG TMF1 RMND5B ZMAT3 DMAC2L KANK3 CCT3 PPP1CB BMPR2 MMS22L MDH2 PRKDC SNX29 ACSF3 NPAS2 MTFP1 HPRT1 TNFRSF14 TYRO3 MRPL37 SLC38A2 TOR4A PCYT2 ITGB1BP1 GSPT1 POLR2K PGP CAVIN1 MAP2K5 FAM111A RPL36 WDR7 PFDN4 SLC15A3 FGF2 FTSJ1 GUK1 AKAP13 SMAGP GRWD1 SAR1B ANKRD26 ADAMTS1 RPSA SOCS3 PRPF19 MRPL52 EGLN3 LIX1L ROCK1 MRPS34 ALDH4A1 WWP1 DDAH1 EIF3C TXNL1 SHC1 HPCAL1 GALK1 HIC1 RAB11FIP5 LYRM7 DYNC1I2 GBP2 PSMB10 NUP205 SAP18 PUS7L RBCK1 NICOL1 ABCA3 ADGRG6 PTP4A2 DDX11 SULT1A1 HMGA1 TMSB10 LRP3 EHBP1L1 DDX54 DAAM1 AARS1 SLFN11 ACY1 OAZ1 NEDD4 METTL26 DDX17 ST8SIA4 UBQLN4 NBPF14 RPL18 NEXN SLC4A8 TNIK RNH1 TXNRD2 RANGAP1 SNIP1 TRMT2A WDR55 ZFYVE9 HTATIP2 RBM24 SLC30A5 PKD1 RCBTB2 RGS4 RPL22L1 SLC12A4 DNAJC3 GBGT1 RETREG3 RFLNB TEP1 ENO1 MAGED4B ZNF778 SLC43A3 SRP72 TRIM69 RAP1GDS1 CD47 STAT5A ATG3 ANKRD9 TM7SF3 DNAJC1 RAB11FIP1 NOP14 RIN1 ITGAV GTPBP2 NFATC4 HDLBP CALR SIAE GBP4 CTNNAL1 THY1 UPP1 KRT18 ZC3H12C GLE1 PIGP ARHGEF2 RSRC1 ANP32B PRPH2 ANP32A CA12 TMEM109 TTC7B ADGRA3 TRAF7 LONP2 RER1 ZNF66 NDUFA13 PRELID3B CCDC188 ODF2L ZCCHC2 NSMF GPD1L GID4 METAP2 MRPS5 TMEM250 ZCCHC3 ELOB TST TACO1 CIRBP SLC9A1 PCDHGB5 CDC25A ADAMTS4 RPL39 HAX1 CCM2 SKIC2 NENF RPL31 IER5 YWHAB CIZ1 IFT172 SRSF4 INTS3 SNTB2 MAD1L1 PPP1R21 LARS1 SH3BP4 ACADVL ANLN MAEA GUCD1 FASN CRIPT EIF3E BNIP2 CHD4 MRPL9 DPY19L4 PPIF EIF3G LPCAT1 BIRC5 CABIN1 DNAJB2 MRPS22 YARS2 DNAAF4 CCDC50 TRIP13 PREPL DNAJA4 PPP3CA MPND FAM114A1 OPHN1 ACOT7 PTGIS COASY SNX18 DPP4 KDELR2 RNASEH2A TIMM23B EIF4A3 COL3A1 ZBTB47 AHI1 PIH1D1 COL6A3 CLEC11A ABCC10 VPS51 RBM38 COA6 PTOV1 SRF COL1A1 WASHC5 GPS1 MAP4 CINP EVA1B MYLK OSBPL3 ZNF622 HDGFL2 PCDH12 RASSF2 EIF3H IRF6 TMOD1 TRAPPC9 EYA3 RPP25 EFEMP2 STC1 LRPPRC LIMS4 SH3TC1 BAIAP2 RPL8 IGFBP5 NCAPG PPP1R16A TMT1A RALBP1 GIPC3 DYNC2H1 AFG2B RPUSD4 STUB1 SSRP1 EEF1G LSM4 DDX5 WDR70 SLC2A1 DPP7 CCNB1 TAF10 SAMD12 BCAT2 STK11 CENPB PCK2 UBE2S POLR3GL POLI UBA52 SDHB LBH BCL10 USP39 IMP4 IMP3 RPL19 LMAN2L PRMT5 EXOC3 SARS1 RCC1 PPP4C EIF2B3 THG1L GOLGA3 RFX3 DDIT4 SMG1 MCM5 CTNNBL1 TRMT1 PEF1 CLEC3B PXK RAC2 MDM2 TXNDC17 TJP1 CLPB RPL23A PDZD2 PTMS MCTS1 TCF15 DUSP12 CCDC22 CNP DHCR24 MRPL12 CCDC102A ADCY4 FAM13B MRPL24 BRD9 UVSSA TARS1 ZKSCAN1 TUBGCP2 C19orf53 TCF19 INF2 ARHGAP20 TIMM17B ZFTRAF1 RPL35 PDHX CCNK S1PR3 SEC16A THAP7 FAM50A RFTN1 LMF2 HIBCH GRAMD1A TAP1 ZCCHC7 TYMS MAPK12 ENO2 BCL2 CKS2 SNX33 ELP2 DOK5 CAPZA1 KIAA0930 DCP1A PIEZO1 KAZN JAG1 G0S2 ETS2 GTPBP6 ZSWIM3 GPR137 HES4 ADISSP MRPL11 FLNC RPL7A NNT TRIM44 AKR1A1 UAP1 PIGC LIMS2 SBNO1 LENG9 MAOA HAUS4 EIF3L TOP2A RNF167 EPM2A AFTPH MDH1 KPNB1 MAML2 CCT6B MEGF9 NAA10 BTF3 MOB3A FICD TMEM214 TMEFF1 SFT2D2 CSNK1A1 MPRIP C6orf141 CARNMT1 MT1E RCN1 PRKAR2A NNMT FOXP1 PDLIM2 TMEM158 NVL PLEKHA1 TSC22D3 WDR18 INTS8 AIG1 FBLN2 KRAS RABAC1 ATRX NMT2 TNFRSF6B YBX1 PCNX2 ZNF467 NUDT19 PHLDA3 CHMP1A SSBP4 VPS16 RPL28 HSPA8 TIAL1 RPL13 APRT EEF1AKMT4 RAB10 RO60 TP53I13 STK25 CSF1 CASP12 VEGFA DMAC1 VTI1B RPLP0 CHD1L RPL27A SFT2D3 LSM2 DIAPH1 FAM174C GULP1 SACK1G TNIP2 SENP5 TBC1D8B SLC46A3 PSMD1 IFITM2 BTN2A2 ARRDC3 ADD1 NFKB1 ZNF410 GPRC5B INTS11 NFIC PRMT2IP PAF1 RPS12 SBF1 PLEKHA6 CMKLR1 CCDC3 CPT1A DNAJB4 MPI YIPF2 DDX21 TMOD2 ARL4C DKK2 AHCYL1 ST13 PPP2R1A HTR1D FAM162A STBD1 FCHSD2 GCC1 GPNMB MEPCE KLF16 FLI1 RPS3 TARS2 PTEN RPS19 MRPL44 APOBEC3C RIMKLB ISG20 C8orf82 ARHGAP28 EEA1 ITPKC CWC25 PHLDB2 FGGY ABCC9 ENKUR PPP1R3C ERG FAN1 CRNKL1 TRIM28 TOP2B NDUFS3 KIF3B RPL26 ACTB SYTL3 USO1 CTSK LY6E PHACTR1 ERMP1 BUD31 PRPF8 TAF5 SF3B5 ODF2 COMMD2 CSGALNACT2 HILPDA POLD4 NICN1 SOX4 KDELR3 ARPP19 PSMB8 CLPP HEG1 PGAP6 SMC2 GNPAT FAM76B EIF3M RASIP1 CYP51A1 EIF5A GPATCH4 ANP32E RPS2 SHISA9 DDRGK1 SF3B6 NT5C2 PRR7 KIAA1328 SAMHD1 NRARP CLNS1A MAP4K2 BPGM BOP1 PRADC1 DYNC1H1 INKA2 BBX ATXN2L FBXO44 GIPC1 IPO11 NLE1 BEX3 TRIP12 PPIB LYRM1 RGS3 CCT8 BCL6 RELL1 PLXND1 CKS1B ANKRD28 PHIP TRIM38 MRPS25 EIF2S3 ME2 ATIC DNASE1L1 GADD45GIP1 CRK HFE TPCN1 CSNK2A2 ATP5F1D C2CD4B MYOF HSPB8 SLC1A5 HDDC3 MYO5A SLC25A5 SYNPO MEST CXCL1 COL12A1 CALM3 AQP3 DHH HSF1 SURF2 RPL5 RBM3 SHPRH TAPBP WDPCP ANTKMT EDIL3 ANKRD13B LRFN4 MTDH NSA2 ASCC3 NUP133 MRFAP1 FYCO1 DSE SLC50A1 PDIA4 PTDSS1 KCTD17 SCRN3 CDCP1 TMCO4 AMFR PCM1 CIB1 ABLIM3 RSF1 HEBP1 PAICS PPAN TADA3 KIF5B CHTF8 CADPS2 PLPBP ZKSCAN8 APOBEC3G INPP5A MCRIP1 RRAS HADHA RBM18 RAB34 HYAL1 DDR1 ZNF593 TTC9C IPO4 C1orf35 NAA15 ATRIP IKBIP BHLHE40 RNF19B GPX4 ZKSCAN5 TYMP MVD DDX20 ARHGAP1 PCDH10 MESD TPP2 ENTPD6 TRIM5 EMP3 RB1CC1 LTA4H KLF7 IGF2BP3 CAPRIN1 TXLNA RGPD5 ZC3H15 MED9 FOXRED1 CASP10 GNL1 SNX5 SAC3D1 CAV1 ATOX1 B3GNT7 SCAP AURKB PDE4D DUSP5 CAMK1 SLC39A14 FBL MIPOL1 UBR4 SLC35A5 LRP1 PACRGL CHID1 MRPL51 NELFB TNFAIP3 DGAT1 INTS13 NUDT16L1 MRM1 SERTAD2 NKAP LETMD1 RPL3 SEPTIN9 ALDH18A1 PRPF40A CCDC28B ARPC1B LAMA5 PLCB3 COL6A1 DARS1 P2RX7 ZMYM4 SLX9 DHRS4 PTPRK IL6 ITGA3 FDXR ARID4A RNF208 BOD1 FZD6 RNF181 CANT1 TP53 ATP9B RNF169 BTBD19 UBE2M UBE4B MARCHF2 ANKRD12 APOL2 KANK1 GLTP ZNF668 QSOX1 TRMT112 FAM8A1 TATDN2 NOS3 TM2D2 HAGHL MINDY2 MRPS15 CFAP54 DNASE1L3 MICAL1 HOXB2 TOMM70 PKN1 NTHL1 ATP8B2 ZNF862 PRICKLE2 MRPL35 DTX3L MTR DRAM2 PPP1R12A FCHO1 ALKBH7 ARHGEF17 BTG2 NMNAT3 MRPS24 NSMCE1 DDX49 PRTG SIAH2 HTATSF1 CCT7 RPS17 CDKN2A RHOBTB3 CDC34 RHOC METRN MOV10 MIIP LTBP3 SLC25A3 SIX5 TMEM141 CCDC34 TMEM65 IKBKE BCAR1 POLR1B TOB2 SERPINH1 GNL3L YBX3 KPNA2 MT2A ACTA2 PDLIM7 DENND1A ECHDC2 PURA LYAR EHD2 TCEA3 H2AX SFXN4 DEPP1 CDC25B TRAP1 RWDD2A RAN SNRPD2 NFU1 ABCB6 NPM1 CDK1 MYL6 COQ5 CUBN SLC4A2 TRABD PRTFDC1 NOC2L UCP2 RALA C1QBP RACK1 TMEM115 SGTA FOXK1 TUBA4A EPHB1 UBE4A CC2D1A CDIPT ELP1 WARS2 CENPV ITGB4 ZNF524 PTGS1 IMMT BAZ1B NXN SNX6 RFX1 FAM168B GTF2F1 ZNF672 NDUFV3 CHCHD10 EEF1B2 AGBL5 KLF6 PCSK5 H1-0 AKR7A2 BMPER RPL12 NDUFB1 ARHGEF37 KMT2E SKA2 KIF11 IGFBP6 DFFA ING1 CDK6 ANGPTL4 IFIT2 ZNF468 IMPDH1 SLC9A3 GIT1 THAP11 JOSD2 CARD10 MPPE1 ATXN10 DDX18 RALB DNAJC7 NFKBIE DNAJC4 KARS1 COPS6 MAP2K3 PSMB9 EXOSC3 ERCC1 TMEM54 FAM53B NOTCH2NLA GEM APOBEC3D PMVK SMC3 TMUB1 SPTAN1 CBR3 REEP3 LIN7C TNFSF18 IFT57 NIPSNAP1 ATG2A MCC NEMF RBM10 RAB33B MAP7D1 DNAH1 TMEM167B PGLS SLC27A3 VIRMA SSU72 DR1 CNN3 VARS1 FAM131A TTC27 SLC48A1 NAP1L5 THNSL1 FBXL19 TEDC1 AP3D1 NAP1L1 AP2S1 FBN2 PPARA DTNA MSMO1 PSMD4 OLA1 AGPAT2 CTU1 PTPA AMZ2 NUDT4B LONP1 NOX4 FEM1A FADS3 PARVB KIAA0040 CCDC86 SLC25A46 F2RL2 PLIN2 PHYKPL IL17RC CUX1 RAB13 EVI5 PNRC1 RAC1 KDM6A MORC2 IGFBP4 SLC12A9 CCNQ RNASEH2C SDF2L1 PIP4K2C PPP1R35 AK1 MON1A EVI5L HMOX1 SRGAP1 SOD2 LDHB BAG4 IER5L XRCC5 COX7A1 AP2A2 CYFIP2 CALML4 ZFP1 TUFM POLE4 NUDT5 HSPH1 MRPL54 INTS1 AJM1 TMEM154 AP2A1 MRPS27 HECTD3 KSR2 GOLGA6L4 GTF3C5 BORCS6 CRELD2 SCAND1 ADM CCDC6 ZC3H6 RUFY1 NFKB2 KCTD2 ACOT11 HK2 TOB1 RASAL2 DDR2 GAMT ATP5PD CMC4 DEAF1 BCKDHB SF3B2 UBASH3B ZNF317 MTCH2 REL CLTC EEIG2 ITPRIP ARMC10 MRPS18A CCDC174 ECSIT SDE2 ARL2 ATP13A2 PTMA MYO18A SELE NGLY1 ID3 FLNB CTR9 PYCR1 MED18 ADA CRLF1 PEX26 ZGRF1 ZNF438 LPP ZNF19 SDHA DHX9 DHPS CUTA POP7 TGM2 PDK4 FKBP4 DROSHA INTS15 OVCA2 DIP2C MTCP1 NRDE2 B3GNT9 CTSF MSH3 SUPV3L1 SRPRB SMTN POLD2 PTCD2 CEP112 CORO1C VEGFB RDH11 YIF1B SCRIB SCD RRAD MKNK2 H2AC6 ERGIC1 GTF3A OPLAH PHF19 FLOT2 EIF5B QPCT FSIP2 LMAN2 ARFGAP3 HEXIM2 SPNS2 FIGN PLEKHF1 SDC1 THUMPD3 ITPR3 TBC1D10A CDC50A PODXL DDHD2 NRDC HCFC1R1 SON SAPCD2 CLDN10 NDUFB7 TNFSF12 FARSA HNRNPU CX3CL1 ISYNA1 EPC2 MED16 TRNP1 BNIP1

Column: 42003_2022_4169_MOESM4_ESM.xlsx-ECFC_SMC_DS-gene; 42003_2022_4169_MOESM13_ESM.xlsx-ECFC_SMC_DS-gene
Caption: The combination of BMPR2 knockdown with hypoxia-induced differential expression of **1**  Supplementary Data 1
Genes (643): DCAF16 PTP4A2 MXI1 SLC23A2 RGPD5 PARD3B TIGAR GOLIM4 MMP17 CENPW ZNF365 MAD2L1 HEXD SLC38A6 EPB41L2 SMC1A RAB13 KCTD11 RAPGEF2 MAGED4 DLX1 MET HMCN1 TMEM212 ZNF516 MAFB SHISAL1 ZWILCH ALDOA TRUB1 TRIM44 ARMCX5 BNIP3 IRF9 SHPRH ZNF91 POLR1A WNK1 IRF7 VDR HDIP1 CREBBP SLC25A44 TAF9B LPIN3 KIF14 NBPF10 POFUT4 NDUFA9 SLC67A2 BST2 IFITM3 GNG2 SHFL STRN4 IFIT3 GRAMD4 ERBB2 MYH9 PCLAF WIZ TWNK HTRA3 PFKFB4 SAP130 PLEKHG3 PLAU ARL10 PHTF1 SPCS3 SHOX2 TP53BP1 MCAM CDCA5 IL36RN WBP11 MCM6 ARL4A CFAP96 MTR TGFBR2 WDHD1 DAG1 HOMER1 ABHD11 DOCK10 PDE6A ARPIN DHX58 HEXB MCAT DGKG PASK RRP1B SNAPC4 GLIPR2 SLC5A3 P4HA1 TMEM94 JADE2 NDRG1 INTS7 NARF WASHC2A TNFRSF21 TCAF2 ARMC2 TMEM192 PARP1 GPAT2 DHDDS DDX28 NCAPD3 HNRNPR DENND6B FOXO3B ALDOC MYBBP1A ACTN4 CENPU WDR91 CRY1 HNRNPAB DOP1A DCP2 MYO5A SEMA3C MYLK SLC35A4 ATP8B2 PEX6 ZNF469 FSIP2 MBNL1 FKBP14 CENPC NUDT16 ZC3H6 PLCG1 LRIG2 PBK PNO1 MEIS1 CRYBG1 NFYA MCM3 IL11RA ABHD10 DCAF8 ZFP82 ZFTA CCN3 GALNT11 ENO1 KDM6B ZNF276 GPATCH11 DCBLD1 RNPEPL1 ANKEF1 PTPN13 PRKCA NOLC1 PLIN2 ALDH1B1 SRF KLHL17 MSH2 CALHM6 LARS2 IFI6 VWA8 FERMT1 TFCP2 EPHA5 LIMK2 ARMH4 PLEKHA4 POLQ ARVCF KNL1 TF EXOC7 CTTN TPI1 AMD1 CDK12 NUDT3 CEP55 DEPDC1 SGF29 INKA2 NUFIP1 RFC3 EVC NHSL1 EFNA5 HOXA3 INCENP TMPO GABRG2 FUBP1 WRAP73 SHCBP1 CTPS1 PEX10 OPN3 NEIL3 C2orf68 KIF4A GALNT10 ZNF764 TIMELESS DAAM1 HELZ2 NCKIPSD CD248 PIP5K1A KSR1 TRAFD1 TRMT5 COXFA4L3 SPRED3 DLC1 IFT57 PRR14L TMEM138 CLCN4 AMOTL2 MMS19 PARPBP TBX2 TGIF2 ZNF415 EXTL3 TANC1 RFWD3 KMT2C FURIN AHNAK2 GPHRB ECT2 SLC24A1 ZNF581 MAGEF1 FANCC HYOU1 SH3RF3 TIMM23B LDHA ATP7B MASTL TRERF1 ZNF708 PEX26 RAD51AP1 SCFD2 GLI3 BDH1 DARS1 NREP ADAP1 DZIP3 SIK1 DHX33 CABLES2 TTYH3 STAT5B AK4 IQGAP3 FAAP100 ITPR1 ITGA6 HSP90AA1 FAF1 MYBL1 SLC25A13 ORAI2 FKBP5 KIAA0513 ILF3 IFITM1 EEF1A2 DTL IFIT1 NCDN MATCAP1 PRPS1 NFKBID CCN2 PPM1F ESCO2 ASF1B TCF21 FAM53B KANK1 ZNF395 RAB7B NOD1 XYLT1 TDRP FAM220A NMNAT3 LIMA1 NLRP1 LMNB2 STX17 ABCC5 PPRC1 ADAMTS7 SURF6 MAPK12 ALG1 CACTIN PFAS DTX3L IPPK THSD4 MAGEE1 PPP1R13B AFAP1 POLR1B GATAD1 CRIM1 DYNC2H1 HP1BP3 LYRM9 SPRING1 TMEM117 GPAT4 COA7 APC SLC39A10 TIPE1 MED27 FBRSL1 BBC3 IL36B ZFYVE26 TMEM129 UHRF1 DNAJC24 RRAGD WDR27 CUBN NUAK2 WWTR1 MANSC1 DKC1 FBXW4 CDC45 RBMS3 APOBEC3B CPSF2 KCTD10 CDK5RAP2 CDK10 SEC62 RBSN ALPK2 ELAC2 PTPRE VEGFC CDCA7L DPP8 ATP9B SEMA4F LTBP2 CALHM5 RPTOR TMEFF1 EPM2AIP1 ARHGAP1 TRIP13 GOT1 C1orf21 H2BC5 GINS2 TMEM233 IL32 MYOF DRAXIN PLA2G4C RCL1 IFRD2 BLOC1S3 MED20 CEMIP2 SEPTIN1 CDKN2B GASK1B IGIP PDE4C TNFSF13B HMGXB3 SKA1 ENO2 KCTD12 AURKB COBLL1 METTL14 SASH1 PARP15 BPGM CMPK2 TSPAN9 NASP CHRNA9 BNIP3L BRI3BP GALNT6 RPS6KA4 VEPH1 MX1 KLHL20 RAD54B MDM4 TJP2 ZNF717 POLR2B BCLAF1 FCF1 AHCTF1 NDE1 TRPM7 GINS1 MXD1 CYB5B ETFBKMT HDAC11 PLOD2 KIF11 GATC MMP16 PPP1R15B HTT TLN2 NUDT4B TRIP11 INO80 EIF5A2 ZNF304 RMDN3 GTSE1 TPX2 ZNF577 CDK1 ZNF778 PMM2 CCDC134 FTH1 TRAIP APBA1 DHFR UTP15 EDN1 RGL1 CDK20 GEN1 ANKRD35 FOXRED2 GPI COX18 RAB3D SHANK1 SP100 NKAPL ANKRD36C SERGEF ANGEL2 RHOJ GLI2 THEMIS2 SMC5 SVIL ZWINT TEX2 CPEB1 RBMX2 PC ACVR2B SAMHD1 METTL25B NFIX GDF6 ACAD9 GYS1 KIAA0232 SHISA9 DLGAP5 URB1 IRS1 ZNF326 CDC25C EMSY TMEM119 SLC8A1 BIRC5 FRK RCHY1 IPO9 MSTO1 IFI27 BBS4 CDC25A PHACTR2 LPCAT2 CDH6 ARHGAP29 TYMP CMKLR2 BRCA2 ZBTB18 CCNY YTHDF1 MED24 B4GALNT1 GBE1 OIP5 LRRFIP1 TAOK2 SLC16A3 TREM1 FOXP2 TKFC AGK EPHB2 ZNF236 ZC3H7B ARHGAP11A TMEM86A CDK19 MRPS5 LRP8 KIAA1328 ERI2 AXIN2 GPD1L EGLN1 ADAM19 TXNIP PKNOX2 NOL6 AIMP2 PROSER1 ZNF367 IKZF4 TBC1D16 EIF4G3 ANKRD36B NCAPG TULP4 WIPF1 GATAD2A ZNF174 DDX60 CA9 NCAPD2 POC1A LY6E ARHGAP21 MCM7 SH3D19 SGMS2 GAPDH ZC3H11D MCM2 ARSB CCNA2 KIAA0586 LUC7L3 STIMATE-MUSTN1 SCO1 TMEM45A TBC1D2 DDX46 PPP1R13L PGM1 SENP1 CHST3 MECOM ZHX1 ARHGEF11 TRA2B TGS1 RBM12B ZNF329 TRIM69 PCBD2 NEU3 TOP2A ZNF555 FAM185A SEC23IP CEP131 SLX1B TOM1L2 ERCC2 FILIP1L PCYT2 H4C8 SDC1 ADAMTS14 CXXC5 ITPR3 AEN KIF26B CKAP2L ADAMTS1 SPDL1 OTUD3 HERC3 FRMD4A WDR3 RTN4IP1 CENPI ZNF264 ZNF283 GDF11 NCKAP5L ABCB11 SLC39A13 H4C15 PFKM FEN1 ZDHHC7 CABIN1 ALG10B USP13 DUS1L KIAA1671 RFC1 C1QTNF5 LACTB2 PCDH9 KIF24 ZNF229 IFIH1 ANKZF1 ZXDA CCDC112 ISG15 NSD2

Column: 42003_2022_4169_MOESM4_ESM.xlsx-Adeno_EC_DS-gene; 42003_2022_4169_MOESM13_ESM.xlsx-Adeno_EC_DS-gene
Caption: The combination of BMPR2 knockdown with hypoxia-induced differential expression of **1**  Supplementary Data 1
Genes (1039): PREX1 PAWR FAM43A PTPRA ZRANB2 PLXNB2 GATAD1 L3HYPDH TSPAN15 USP22 TMED2 FANCC GPR4 ZNF251 RET FAN1 DDHD1 PLPP4 RPP25L AKR1C3 RAB23 RAP2C TXNDC11 PCLAF CDH11 PICALM SLC35E2B NUDCD2 RRAS RHOB SHC3 SYN2 KLF6 GTF2H2C REXO2 C1orf52 GRAP DIAPH3 STOM GABBR2 FBXO9 SUCLA2 KHNYN KIAA1586 NUDCD3 ARAP1 FAM20C HNRNPLL ELOVL4 FAM171A1 RTN1 RAMP2 DGKA ARMCX6 IDH3B PRKAR1A RIN3 MFSD11 PARN NNMT ZNF528 TRIM47 CCL2 MARCHF4 LRRC34 SMARCD1 CHURC1 KHSRP CMTM8 SLC2A3 DCHS1 STK38 TF BSCL2 SEC23A EXOSC5 MVP RPF1 NRCAM ANTXR2 ANKMY1 ENDOD1 PNN ACVRL1 MTURN PSTPIP2 VPS54 RPS6KA2 KIF15 SECISBP2 ZNF560 HLTF HES2 EIF2AK4 ATP2B4 NEK6 EMP1 ZNF101 CDYL2 SHC1 TNFRSF1A TLN1 MYRIP CENPO IL17RB CYBC1 PLCXD1 CPT1A ABCD4 BRI3 CAP1 USP47 CLCN3 PTTG1 RNF14 TSPAN9 LRRK1 GNG10 TMIGD3 PTPRE SFT2D3 LIME1 ITGA2 CALU GCNT1 TRAPPC12 TMEM182 FBXO38 S1PR1 SEL1L3 P4HA2 KDR GOLGA2 MAP3K5 ZNF263 OSTF1 TMBIM4 LENG8 ANO8 RNF187 SMIM14 HLA-C SLC19A1 ID1 AHCYL2 TRIM5 SLC25A13 MKNK2 ALDH9A1 TERF2 BTF3 KLF3 POU2F1 RHOBTB3 SLC48A1 TTLL4 PNMA1 ADAM9 UMAD1 UBA5 ARRDC1 ABCB6 ORC1 CASP6 COX20 VSIR PEX19 SPAST PGF MYOF IVD AGO1 PTPRS DBNL STIMATE TGFBR2 PAPSS2 SMCO2 NOP58 NUP210 SDC4 AP1M1 MELTF TNFAIP2 FOXRED2 L3MBTL3 MIMS2 GIMAP4 NT5E CTC1 PLEKHO1 MATR3 CAPRIN2 ITGB3BP EIF4H CRIP2 VPS13D NOVA1 CRABP2 SLC10A3 UQCR11 RPGR MAVS SRSF1 DYNC1I2 SET BTN1A1 CHPF2 ABTB3 HBB MAP3K11 CEP85 TMEM167B DAB2 TMEM33 GPC2 FAT4 CFP ADAMTS1 RECK UBFD1 LYL1 CHST14 IL4R ZNF516 EPS8L1 HOXB7 SLC7A11 ZMYM3 RELN GASK1B TMEM222 PAM UTP4 STXBP2 ASB1 CLCN2 F2RL3 SMUG1 RGS14 PNPO ACTR6 GID8 RNF146 CARD6 ARHGAP31 ATP6V1H OSGIN1 TNFSF14 PARP4 EDN1 LYPLA1 ZNF737 PCTP MGAT2 NRAS BMX GPX8 POLQ MARK4 ELOVL1 THBS1 SNX16 SYNRG ACAA2 ATG9B MACROH2A1 PTPN12 LIX1L FEZ2 TMEM68 GRK5 TMEM14C HBG2 NOL4L KIF1C TM4SF1 BCL2L1 LRFN3 PLXND1 UPF3B MLLT1 FAM107B NBEAL1 CLMB P3H4 ITGAV HOXB4 IL6R TM2D2 GPR180 CCDC9B ADD1 DKK2 TASOR LRRFIP1 NOVA2 ACOT11 SHISA5 NUP85 PAFAH2 IKBKE DHH CRIM1 IFI27L1 SMAD6 ZBTB7B KCTD12 BET1 YWHAG JKAMP ZNF84 AMACR GIMAP8 SLC26A2 F2R TEK CENPK ERCC2 ASB7 LEPROT TTYH3 CALD1 IFIT3 TOM1 PTGFRN INTS3 WASF1 VPS25 NAV3 SFXN3 PRDM6 ICAM3 PPIL6 EIF3A SPRY2 SERPINE2 UBE2D2 ANKRD36 CYP1B1 ANKRD1 NACAD DCUN1D2 FLNC CCDC50 EIF3F HAPLN3 SLC35A5 MARCKSL1 YPEL2 PARVA RBMS1 TNFSF4 SLC45A3 FLI1 IGBP1 ADAMTS9 TSPAN31 CTPS2 OSTM1 WDR12 PFN2 EXOSC10 CADM4 ALDH3B1 ERLEC1 YWHAZ ADIPOR2 TMEM87B ZNF616 PLEKHG5 HGSNAT ASF1A CAT KDELR3 C15orf40 TUBA1A SLC39A14 C1R SLC35A1 INSYN2B KCNH4 ACLY ADGRL2 FOXC2 METTL14 GJA5 ERG28 JUP RAB43 MAP7D1 NDUFC2 NAA40 CTNS ITGA5 VEPH1 CCDC85B CAMK2G ZDHHC21 TPM1 CEBPB NFIB HHIP SNRPF C8orf58 DNAJC10 MYCBP2 TTL TTLL12 COPG1 BCL9L NFRKB DKK1 CNOT11 TRAPPC8 HEATR3 PLCL1 CENPU NAGK CALHM5 SLC38A10 DTD2 NUDT18 SSBP2 NTN4 PRNP DNAJB4 BLOC1S3 SCML1 AP1G1 RPS20 VASP PPP3CB BRI3BP PLOD2 DGLUCY HNRNPC CEP290 TM9SF1 CHD9 C5AR1 DNAJC30 LYSMD2 TSHZ3 KIAA1143 ASAP2 ANGPTL4 ALCAM EFHD2 SLC16A3 AAK1 KLHL9 SKIC2 CCPG1 STAU2 NIBAN2 STING1 MTFR1L RAPGEF2 ZNF605 CKAP4 IQGAP1 FADS1 ABHD2 DBI SSBP3 CHCHD2 RACK1 RAI14 PHF20L1 RPS4X POLD4 RPIA KCNH3 HMGN3 HABP4 CDCP1 ABI3 C19orf44 ARPC5 LMAN2L CAV2 ENG SRD5A3 BAK1 EGLN2 TRIM27 GLB1L2 GOLIM4 LAMA5 TMEM185A H6PD SPTLC2 PARP1 ALDH1A1 NDUFC1 AP3S1 FURIN AKR1C1 STIM1 PWP1 CYP46A1 PCF11 CCDC116 DCTN5 TOX DYSF DDAH2 RAB6A OPN3 TRAK2 CCDC59 PDK3 HERC6 HMGN4 PLEKHA1 THEMIS2 ASPRV1 OXSR1 SMTN ITGB5 ZNF443 ZNF197 COPS2 CLEC14A CTDSP1 DAZAP2 CCN1 STC2 ATP8B1 ELOF1 CD58 TIAM1 IL33R LRRC4 BRD4 MLF1 PET117 SRRT C1orf74 SERINC5 CAVIN3 GCNA TBX1 STK11 CPSF2 ATOSB CDKN1A DIPK1B MSANTD3 KIZ ZNF550 CIP2A DPY19L1 PTPRB KPNA6 PKIG TBX18 USP28 TAMM41 AKAP7 TAX1BP3 KLF13 WDFY1 GEMIN5 MAP3K6 ANXA11 SLC35G2 EGR1 ITPR1 ITGA6 CCND1 CLUH CPSF7 RRBP1 MLLT11 SLFN12 IQCJ-SCHIP1 SLC25A53 LUC7L3 JRKL MDM2 ITGB3 GNG11 DAG1 AHNAK2 DNAJB11 LSM8 AHNAK SAE1 ATOH8 PDLIM4 PPP1R37 FANCI THOC6 RTN4 ARHGAP24 HNRNPM FAM193B TRIM73 SULT1C2 UBE2J1 SLC38A3 JDP2 LMO2 ADGRL4 SMIM12 HDAC4 HEY2 TADA3 MALL LMLN ALG6 TRNP1 TTLL1 KCNK3 WSB1 CDH2 DHX32 POU5F1 ALDH1A3 TNFAIP3 FAM217B OSGIN2 SLC12A4 COL5A1 EDIL3 MMRN2 TBC1D19 TMEM100 CLN8 CTSV SGSM2 FBXO10 GALNT7 MYBL2 HBA1 THADA TRIM38 PDIA5 HDDC2 ZNRF1 APPBP2 ZBED6 TANGO2 NHERF2 CSF2RB CALHM2 NLRP1 WWC3 NOX4 HTR1B HDDC3 PDE7A DNAJC19 SEC14L1 DOCK11 SEPTIN9 ZDHHC2 DDB1 RBPMS ZNF584 BAG1 NPIPB2 GZF1 NFKBIE ZNF331 DYNC2I1 C5orf15 NLRP2 MCM7 CCNE1 TCEAL9 MATCAP2 DYNLL1 ZNF836 STX2 TNPO3 SS18 CYB5D1 ADAM23 SERINC2 DRG2 FASTKD1 GTF2IRD2B SH2D3C TLR4 ARFGEF1 ATP6V1A RNF19A SOX18 PLPP3 MMP2 SYNPO UBE2C SEMA4G SIRT5 TMEM250 RAB32 PIGT GRB14 CCDC61 BTN3A1 CDC50A NOS3 U2AF2 COCH SYNJ2BP PODXL TMEM234 SERPINB8 IFNAR2 ARHGAP18 CEP15 IGF2BP3 TNFRSF21 SPRYD3 GIPC1 RNPEPL1 ADAMTS4 FYRD1 CACNA2D1 GTF3C1 PIEZO2 SIPA1 COL2A1 CDKN2A ICAM1 TMEM154 FGF12 SPIN4 STMP1 SPINT1 ZSWIM9 ATN1 MYCT1 NRBP2 SOX17 CYB561 CAMTA2 PRKCD CLIC4 PTP4A2 SLC44A1 MARCKS PALS1 TPTEP2-CSNK1E DDAH1 SNTB2 NKAIN1 HBA2 MAML3 SLC18B1 SENP1 SPIDR SRGN MED16 ITPR2 PRKACB FMC1-LUC7L2 ZFHX3 KRCC1 SLC2A6 TSPAN17 INAFM2 BTBD19 TM6SF1 TBC1D4 NDRG1 LPCAT2 STXBP5 LFNG SMAD7 SLC38A2 SWAP70 TMEM263 SCX ATP8B2 GBP3 FLNB TRIM8 SHROOM3 IDH1 SOWAHC CARS1 GPRC5A TMEM54 HYAL2 PSPH IL13RA1 FZD4 ZNF382 SMARCD2 CREB1 STEAP3 NACA SRXN1 TXNDC15 PIAS3 OLA1 EPHB4 KNOP1 ZNF699 HLA-A BMPR2 JCAD EIF2A SPRING1 HK1 HJURP SHISA2 ZNF217 GORASP1 PHLDB1 C8orf82 SMPD1 PDGFA EBNA1BP2 SQLE DHODH PRKRIP1 TOP2B ABLIM3 PIP5K1C PTPN9 HOMER1 PCMTD1 TMEM18 SIDT2 CLOCK CNOT4 ITGB1 POMT1 TECPR1 MMGT1 ZMPSTE24 PEDS1 SLC47A1 TMEM260 MBTPS2 CREB3L2 CD93 SLC25A24 ECM1 NOP53 MAN2B1 LOX RASA3 TMBIM1 SEC23IP KLHL4 ELFN2 TRIP6 RAI2 MARVELD1 CPNE7 TP53BP1 TSPAN14 APC2 CHD5 HNRNPA0 IL21R CDC45 ZYG11B DOLK ZNF608 TRPV2 FXR1 AAR2 SCAMP4 TNIK HARS2 ANKRD13D ARHGEF15 CEL PPP1R12B GPHN CDC42EP2 LIPG C11orf71 ABRACL RRM2 FBN1 AMOTL2 MDFI GPR83 RAD18 MTRES1 MACF1 EIF1AX TBC1D10A SCRN1 CCDC68 CALCRL BLCAP NMT1 PRPF8 KCTD21 ZNF622 FRMD4A NAP1L5 DPYSL3 TCIM DDIAS SLC39A13 SH3TC1 SMURF2 GMFB TIPE3 SHROOM4 ARHGDIG FGF5 KLF2 ABCF3 LDB2 NOB1 HDAC8 NEB TNS2 DNAJB6 FHL3 HDAC7 BLTP1 HOMER3 EDA SHOX2 RSAD2 NUP98 GNL3L GALNT1 GAS2L1 EPN2 MND1 SMIM10L1 GLT8D1 ILF2 ENC1 MVD RALB FGD5 CSF1 RGS4 MYOM3 GNG12 TMEM200C TSKU NEK1 CDKN1B SEH1L ARRB1 ROBO4 TUBB6 NCAPG2 TENT4A FADD SMAD9 SLITRK4 NRSN2 SLC30A5 PNPLA8 RAB31 PLK4 MPRIP MAX FST ALKBH6 THBD ERBIN LTAP1 MAGED1 PMP22 FSTL1 JSRP1 WDR6 NUDT12 POLDIP3 SMAP2 PRSS23 B4GALT6 UBE4A RNF141 DNTTIP1 FAM124B TPRG1L METAP2 IRF6 PEAR1 RAB3B DDX11 PRUNE2 MMP24 EIF3CL SUN2 CDH5 NAP1L1 RPS2 PABPC1 CD34 ZNF561 U2AF1 LMAN1 IFIT2 COL4A1 TNS1 KAT7 BMP2 PET100 LRP11 TBC1D15 HERC5 DTX3 SPOCK1 TATDN3 CLK2 UBR3 SERINC3 HOXA2 SKAP2 RASIP1 PPIP5K2 GNAO1 ARL6IP5 ZNF480 DDX23 ADAM10 ERV3-1 FBH1 INPPL1 LASP1 SAFB2 FRAT2 WDR13 CPNE5 CRACD C14orf132 HEATR5B FAM114A1 CFAP410 IARS1
